Source: Rummagene, which extracts columns of genes from supplementary tables. Genes are given as human symbols even where the study used another organism, and not in the table's order.

Genes (12): METTL3, IGF2BP3, ROCK1, ENSA, RAD51, IMMT, BLM, NHEJ1, NSUN2, GCLM, XRCC1, PCBP2
Column: v1.xml-Table_4-Lactylation_Targets

Genes (6): HK2, SIRT3, LDHA, RIGI, HDAC5, PKM
Column: v1.xml-Table_5-Target

Paper: PMC13670569
